Paper: PMC11485314
Gene lists read by software from the paper's tables and supplementary files (Rummagene). Names were converted to human gene symbols, whatever the organism studied; row order is not kept.

Column: ALZ-20-6860-s006.pdf-0-Protein
Genes (48): ADAMTS8, APLP2, APP, ATP6AP1, B4GAT1, BMP1, CFH, CHRD, CHST10, CLU, COL6A1, CPE, DDAH1, DNAJC3, GALC, GDF11, GNPTG, GPR37, HLA-E, HS6ST1, IGSF8, IL6ST, ITIH5, ITM2B, MIA3, MXRA7, NPC1, NRP1, NRXN1, NRXN2, OLFM1, OLFML3, PCDHGC3, PLD3, PRNP, S100A8, SDF4, SEMA3F, SEMA4B, SERPINA1, SEZ6, SPOCK2, SPON1, SPRN, SYT7, TNFSF8, TNR, XYLT1

Column: ALZ-20-6860-s007.pdf-0-Protein
Genes (40): ADAMTS8, APLP2, APP, ATP6AP1, B4GAT1, BMP1, CHRD, CHST10, COL6A1, DDAH1, DNAJC3, GDF11, GNPTG, HLA-E, HS6ST1, IGSF8, IL6ST, ITIH5, ITM2B, MIA3, MXRA7, NRP1, NRXN1, NRXN2, OLFM1, OLFML3, PCDHGC3, PLD3, PRNP, S100A8, SDF4, SEMA3F, SEMA4B, SEZ6, SPOCK2, SPRN, SYT7, TNFSF8, TNR, XYLT1
